Paper: PMC6986271
Source: Rummagene, which extracts columns of genes from supplementary tables. Genes are given as human symbols even where the study used another organism, and not in the table's order.

Column: Table_3.docx-0-Gene
Caption: Scientific, Massachusetts, United States. TaqMan gene expression assays were purchased from Thermo Fisher Scientific (**Table S3**)  Primers used for RT-qPCR  Click here for additional data file
Genes (12): IL17F TNFRSF1A IL17A TNFRSF1B HPRT1 TNFAIP3 NFKB1 PPIB RELB NFKB2 NFKBIA RORC
